Paper: PMC10997751
Source: Rummagene, which extracts columns of genes from supplementary tables. Genes are given as human symbols even where the study used another organism, and not in the table's order.

Column: 41467_2024_47327_MOESM4_ESM.xlsx-Sheet1-Factor_name
Genes (74): ASCL1 CTCFL E2F6 EBF1 EBF3 EGR1 EGR3 EGR4 EHF ELF3 ELF4 ELK4 GABPA GLIS2 HAND2 HINFP KLF1 KLF10 KLF11 KLF14 KLF15 KLF16 KLF2 KLF3 KLF4 KLF5 KLF6 KLF7 KLF9 MAZ NEUROD1 NEUROG2 PATZ1 PAX1 PLAGL2 PRDM1 PRDM9 SP1 SP3 SP5 SP8 SP9 SPDEF SPIB TCF3 TFAP2A TFAP2B TFAP2C TFAP2E TFDP1 TWIST1 VEZF1 ZBTB14 ZBTB7A ZFP14 ZFP57 ZIC4 ZKSCAN5 ZNF148 ZNF257 ZNF263 ZNF274 ZNF281 ZNF341 ZNF343 ZNF454 ZNF530 ZNF549 ZNF574 ZNF610 ZNF682 ZNF692 ZNF707 ZNF740
